Paper: PMC8788028
Gene lists read by software from the paper's tables and supplementary files (Rummagene). Names were converted to human gene symbols, whatever the organism studied; row order is not kept.

Column: EHF2-9-729-s001.docx-5-Unnamed_1
Caption: methods, the two measured are highly correlated (coef cor = 0.89, P < 0.001, Support**ing Information, Figure S1**)  Table S1. list of the 24 SNPs included in the NPPB – NPPA gene candidate analysis. Table S2. Characteristics of the subjects not included in the study (n = 150). Table S3. Covariate effects in the linear model for plasma NT‐proBNP levels. Table S4. Variance decomposition for plasma NT‐proBNP levels for all included subjects. Table S5. Variance decomposition for plasma NT‐proBNP levels among healthy subjects. Table S6. Correlations between the gene expressions of the gene cluster. Figure S1. Comparison between measured by clinical routine assays and the PEA technology  Click here for additional data file
Genes (5): C1orf167, NPPB, CLCN6, NPPA, MTHFR
